Paper: PMC6086364
Source: Rummagene, which extracts columns of genes from supplementary tables. Genes are given as human symbols even where the study used another organism, and not in the table's order.

Column: v1.xml-Table_2-Gene
Genes (13): LMBRD1 LGALS8 SOCS6 RFXANK CSF1 GABRG2 ARL4D HACD1 PEX11B CXCL3 BICDL1 MTO1 PSMB7
